Paper: PMC4747384
Source: Rummagene, which extracts columns of genes from supplementary tables. Genes are given as human symbols even where the study used another organism, and not in the table's order.

Column: oncotarget-06-40981-s002.xlsx-Sheet1-Unnamed_3
Caption: across all three datasets. A master list of identified protein changes is provided in **Supplementary Table 1**
Genes (492): AAMP AATF ABCF2 ABRACL ACADM ACADSB ACBD3 ACP1 ACTR10 ACTR1A AGFG1 AGPS AHNAK AIFM1 AK2 AKAP1 ALCAM ALDH6A1 ANAPC1 ANAPC5 ANKRD44 AP1G1 AP2A1 API5 APMAP APPL1 ARHGDIB ARID1A ARL8B ASNS ATP2A1 ATP5F1D ATP6V1B2 ATP6V1H ATXN10 B2M BANF1 BASP1 BCAP31 BCKDK BID BIRC6 BOD1L1 BPNT1 BST2 C1QBP CABP1 CALCOCO2 CALM1 CALU CAP1 CAPG CAPRIN1 CARS1 CARS2 CAT CBFB CCAR1 CCDC88B CCT3 CDC37 CDC42 CDK13 CELF1 CENPF CERT1 CHCHD3 CHERP CLIP1 CMPK1 CNDP2 CNN2 CNOT1 CNOT11 COASY COX4I1 CPNE3 CPSF1 CPSF2 CR2 CSDE1 CSTF3 CTDSPL2 CYB5A CYCS DCXR DDX27 DDX46 DHCR7 DHRS7 DHX15 DHX29 DHX38 DIS3 DLD DNAAF5 DNAJB1 DNAJB11 DOLPP1 DPP3 DPY30 DUT DYNC1LI1 EBNA1BP2 ECSIT EDC3 EDC4 EEF1D EIF2D EIF3B EIF3E EIF3L EIF3M EIF4A2 EIF4A3 EIF4G1 EIF4H EIF5B EIF6 ELOC EML4 EPB41L2 ERAP1 ERAP2 ERP44 FABP5 FAF2 FANCI FARSA FARSB FASTKD4 FDFT1 FDPS FEN1 FH FIP1L1 FKBP15 FKBP1A FLOT1 FOCAD FUBP3 FUS GALT GAPDH GBF1 GEMIN4 GEMIN5 GFM1 GFPT1 GIGYF2 GLG1 GLUD1 GMPPB GNL3 GOLT1B GPS1 GRK2 GTF2F1 GTF3C4 H2AZ2 HACD3 HADHB HARS1 HBA1 HGS HIBCH HK2 HLA-DQA1 HNRNPH1 HNRNPH2 HSPB1 HSPH1 HTATSF1 HTT IARS2 ICAM3 IDE IDH1 IDH2 IDI1 INPPL1 IPO11 IPO9 ISOC2 KIF15 KPNA6 KRT1 KRT9 LAMP1 LARS2 LEO1 LGALS1 LRBA LRRFIP1 LSM7 LSP1 LSS LYPLA1 MALT1 MAP2K1 MAP2K2 MAT2A MBD2 MCM2 MCM5 MCM6 MCM7 MCTS1 MFAP1 MIF MIOS MLEC MPHOSPH10 MRPL12 MRPL13 MRPL39 MRPL41 MRPS22 MSH6 MT-CO2 MTO1 MTOR MVD MVP MYBBP1A NAA15 NANS NAPG NAV3 NCAPG NDE1 NDUFA9 NEK9 NFKB2 NKRF NLE1 NLN NME1 NME2 NMT1 NOC3L NOC4L NOL11 NOL6 NONO NPEPPS NUCLEOLIN NUDCD1 NUDCD3 NUFIP2 NUP155 NUP160 NUP205 NUP50 NUP93 NUP98 OAS2 OCIAD1 OGFOD1 OLA1 OTUB1 OTULIN OXCT1 PACSIN2 PAFAH1B2 PAPSS1 PARN PARP10 PARP4 PARVG PAX2 PCBD1 PCBP1 PCM1 PDCD2L PDE12 PDIA4 PDLIM1 PDXK PFAS PFDN2 PGD PHAX PIGT PIK3R1 PLIN3 PM20D2 PML PNN POLR3C PPA1 PPAT PPIB PPM1G PPP1CB PPP1R7 PPP3CA PRDX1 PRDX4 PRDX6 PRKACA PRKAR1A PRKDC PRPF38B PRPF8 PSD4 PSIP1 PSMA4 PSMB1 PSMB2 PSMB3 PSMB6 PSMC2 PSMC6 PSMD1 PSMD7 PSME3 PTK2B PTPRC PWP1 PWP2 RAB1B RAB5C RAC2 RANBP3 RANGAP1 RASAL3 RAVER1 RBM19 RBM25 RBM39 RBM5 RBMX RCN1 RFC4 RHOG RIDA RNH1 RNPEP RPA3 RPAP1 RPL13 RPL30 RPL7A RPLP2 RPRD1B RPS10 RPS11 RPS14 RPS15 RPS16 RPS19 RPS20 RPS21 RPS5 RPS7 RRBP1 RRM2 RSL1D1 RTCB RTF1 RTN3 RUVBL2 SARNP SARS2 SCAF8 SCRIB SDHA SDHB SEC13 SEC16A SEC24A SEPTIN11 SERPINB9 SERPINH1 SET SETD3 SH3BP1 SKP1 SLC16A1 SLC1A5 SLC38A1 SLC43A3 SLC7A5 SLIRP SLTM SMARCC2 SMARCE1 SMC2 SMC4 SNRNP200 SNRNP70 SNRPD2 SNRPE SNRPF SPART SPR SPTBN1 SRRM1 SRRM2 SRSF1 SRSF11 SRSF5 SRSF6 SSBP1 SSRP1 STAMBP STAT1 STK10 STOM STOML2 SUB1 SUMO3 SUPT5H SUPT6H SWAP70 SYNGR2 TARS1 TARS2 TBCD TBL2 TBL3 TES TM9SF3 TMED10 TMEM205 TNIK TNPO1 TOMM22 TOMM34 TOMM40 TOMM70 TOP2B TP53BP1 TPI1 TPT1 TRA2B TRIM25 TRIP10 TRMT1L TRMT6 TSG101 TSNAX TTC27 TWF2 TXN TXNDC5 TYMP U2AF2 U2SURP UBA5 UBAP2 UBE2D2 UBE2K UBE2N UBE2O UBE2V1 UBE2Z UBQLN1 UBR4 UBR5 UBTF UCHL5 UFD1 UGP2 UNC93B1 UQCRC1 UQCRFS1 URB1 UROD USP15 USP39 USP47 VASP VPS13C WAS WBP11 WDFY4 WDR33 WDR36 XPO4 XPO7 XRCC5 YARS2 YBX1 YBX3 YWHAB YWHAQ YWHAZ ZFR ZNF384 ZNF687
